Paper: PMC9983232
Source: Rummagene, which extracts columns of genes from supplementary tables. Genes are given as human symbols even where the study used another organism, and not in the table's order.

Column: 13321_2023_Article_701.nxml--Gene_name
Caption: and that is by their family domain annotation similarity, the Pfam search resulted in 1**2**  List of the proteins used in PSnpBind-ML model and the selected proteins for train and test sets based on protein similarity-based (PS) and binding site similarity-based (BSS) data splitPALUPIM1PTPN1ESR1CA2F10HSP90AAARGRIK1CHK1CDK2PPARGBACE1AURKAF2F11MAPK14JAK1HMETNKS2JAK2ITKABL1BRD4TP53PDE10A
Genes (24): ABL1, AR, AURKA, BACE1, BRD4, CA2, CDK2, CHEK1, ESR1, F10, F11, F2, GRIK1, ITK, JAK1, JAK2, MAPK14, MMP12, PDE10A, PIM1, PPARG, PTPN1, TNKS2, TP53
